Paper: PMC9800378
Gene lists read by software from the paper's tables and supplementary files (Rummagene). Names were converted to human gene symbols, whatever the organism studied; row order is not kept.

Column: 41598_2022_26938_MOESM2_ESM.docx-2-Unnamed_0
Caption: using a scoring system similar to that previously described22 and shown in supplementary Table **1**  Supplementary Information 2
Genes (5): CCL2 CXCL10 CXCL8 CXCL9 RPS9
